Paper: PMC3026380
Source: Rummagene, which extracts columns of genes from supplementary tables. Genes are given as human symbols even where the study used another organism, and not in the table's order.

Column: 1471-2105-11-S6-S6.nxml--GENE_NAME
Caption: relevant to hypertension related traits or phenotypes. The final results are shown is Table **4**  Comparison of hypertension related GWAS findings and QTLs in humans. SYMBOL and CHR stands for QTL symbol and chromosome, respectivelyCNTN4CSKCDH13PLCD3ZNF652STK39CACNB2MTHFRC10ORF107CAMK4
Genes (11): ALDOB, GALM, HK2, HK3, KHK, PFKFB4, PFKM, PMM1, SLC37A4, SORD, TPI1

Column: 1471-2105-11-S6-S6.nxml--GWAS_Gene
Genes (9): CACNB2, CAMK4, CDH13, CNTN4, CSK, MTHFR, PLCD3, STK39, ZNF652
